Gene lists read by software from the paper's tables and supplementary files (Rummagene). Names were converted to human gene symbols, whatever the organism studied; row order is not kept.

Genes (52): FASTKD2, SSR1, MCM6, ESPL1, PREP, IPO7, CCDC88A, SACM1L, TXNDC12, TWF1, NUTF2, CAPN2, PRXL2B, PSMD4, RAE1, MAPK1, PELO, LAMTOR1, AP3D1, COX6A1, DNAAF10, PSMD7, BPNT1, ATP5IF1, EIF5A, PSMD1, GRHPR, NDEL1, PRMT1, MACF1, MCM4, XPO5, DHX15, CHM, MCM3, TM9SF2, HSD17B12, ISOC1, BPHL, CAMK1, VTA1, FMNL3, RDH13, MMS19, SIRT5, FAABTP, SEC24C, TPD52L2, CFL1, AURKA, BBS4, AIMP2
Column: LABT_A_2394692_SM2415.xlsx-Up_GO2Protein-Gene_name

Genes (29): SPAG8, IDH2, TMED10, ACO2, SHCBP1, ETFDH, PABPC4, NDUFB10, HP, LTV1, BRK1, TPT1, GAPVD1, GLG1, RPS26, RPS13, SRI, HNRNPA2B1, BAIAP2L1, SEC16A, CABP1, ALAD, MADD, TJP2, POFUT2, STMN1, RPS15A, CPPED1, CYB5A
Column: LABT_A_2394692_SM2415.xlsx-Down_GO2Protein-Gene_name

Genes (81): MADD, RDH13, ISOC1, CFL1, GAPVD1, STMN1, CAPN2, MCM3, PSMD4, BRK1, ESPL1, NDEL1, HSD17B12, SACM1L, PSMD7, CHM, SHCBP1, TPD52L2, LTV1, AIMP2, CABP1, RPS13, AP3D1, RAE1, TJP2, SSR1, CYB5A, TMED10, RPS15A, POFUT2, CCDC88A, BPHL, HP, PREP, IDH2, ATP5IF1, PRMT1, MCM4, PRXL2B, SEC16A, EIF5A, FASTKD2, HNRNPA2B1, DNAAF10, AURKA, BBS4, FMNL3, CAMK1, SEC24C, ALAD, MAPK1, DHX15, GLG1, BAIAP2L1, ACO2, XPO5, SIRT5, CPPED1, TM9SF2, SPAG8, TPT1, NDUFB10, NUTF2, SRI, MMS19, IPO7, ETFDH, COX6A1, GRHPR, MCM6, TWF1, FAABTP, PSMD1, PABPC4, BPNT1, RPS26, MACF1, VTA1, TXNDC12, LAMTOR1, PELO
Column: LABT_A_2394692_SM2415.xlsx-Regulated_GO2Protein-Gene_name

Paper: PMC12674313
